Paper: PMC11720608
Gene lists read by software from the paper's tables and supplementary files (Rummagene). Names were converted to human gene symbols, whatever the organism studied; row order is not kept.

Column: mmc2.xlsx-Supplementary_Table_S5-Supplementary_Table_S5_DEG_list_of_black-skinned_and_white-skinned_chickens_at_the_same_embryonic_stage
Genes (1925): KCNK4, ZNF804B, A1CF, TM6SF2, ELOVL4, NRSN2, SERPINB1, PDLIM3, DES, CCK, ASB5, KCNK3, SLC6A17, MYL10, ARHGEF4, FRK, NPR3, LCAT, MEF2B, TNFRSF6B, CMKLR1, DMGDH, TMEM121B, BPIFB2, ATP5F1E, IL9, RSPO3, NDUFB2, IFI30, ANXA1, SPHKAP, TFAP2C, MYO1H, PNPLA1, ALKAL2, TMEM116, SLC5A7, TAPBP, LPAR3, CSMD1, DDC, MB, TYRP1, NANOS1, MSC, KCTD16, MSLN, CORO6, PLCL1, LRFN5, EXOC3L4, GDF15, SLC35F4, VWA3A, FAM107A, FREM2, ST8SIA1, NRN1, CALHM5, RALYL, PPP1R17, OC90, NPTX1, ADRB3, POMC, USH1C, EPHA3, NUAK2, TAGLN3, TPPP3, CADPS, ABRA, KCNJ2, FILIP1L, COL4A3, ECEL1, GDF5, PIRT, S100B, GABRG3, TSPAN1, RGCC, SLC5A11, LEF1, HAO2, PALMD, CYBRD1, CDK15, CHRNB3, ESRP2, AMPH, DYTN, PTN, RND2, TMPRSS6, LGR6, COX7A2, MMP13, N4BP2, MYH15, ESRP1, DAW1, CA2, MYBPHL, G6PC1, CEP126, MATN1, LYPD6, SKOR2, OGN, PHPT1, PPEF1, RPS15, CBLN2, PDE1C, NEU2, LRRC39, DDX4, SNAP25, RAB3C, AK5, PRKAG3, LECT2, PHLDA2, TBX4, CTLA4, PTPRO, ACTL7A, CYP4F11, ACSM4, MNX1, IFNLR1, TNNC1, COBL, BAMBI, FOXI3, HSPB1, PFKM, SH3RF2, ESPN, PHACTR1, SPEG, COL13A1, ZBBX, HSPB3, F12, MLANA, CTRL, AREG, HOXD11, CACNA1S, FOXC2, NDUFC2, TBR1, CRYBG2, LTC4S, COLQ, WNT2B, SPACA1, BOLA3, FAT2, LAMC2, TRIM29, PHYHIPL, RNF32, SSTR1, DAPK2, SYNPO2, LAMC3, FRMPD2, OR52B2, GPR19, NFKBIZ, RPS23, ZBTB7B, TFAP2B, HEPACAM, ADGRB3, LRRC9, ENPP1, SLC13A2, KRT13, CLTRN, C1QL2, SHOC1, PAH, NSG2, CA9, SIVA1, CHIA, OLFML1, TRPM8, GPR65, KIT, GRIA4, AMY2A, LRRTM4, CDK2, PTPMT1, TP53TG5, KLF2, RET, CD4, QPRT, IGF1, ZPBP, SYT4, MRPL17, MVD, FGF19, ANKRD33B, TWIST2, FOXQ1, TCHH, COMMD4, ANKH, HOPX, PROKR1, NGF, COL9A3, GPR87, ANKRD1, OTOGL, NOS1, DDIT4, UGT1A1, SFTPA2, DOCK2, JAKMIP1, FZD3, MICAL2, C1QTNF3, ELF3, DNAH8, CASS4, IL17A, ADGRD2, CCDC110, EN2, AGBL1, ADCY7, SNTG2, RPS27, CALHM4, AGPAT1, TRPC3, NPHS2, FSHB, GRP, NETO1, XKRX, CALN1, PRDM1, CHRDL1, CSRP3, EYA1, CTSD, HS3ST5, CLCNKB, SLC34A1, SLC12A3, SOX21, PLG, AKAP6, NES, PGAP1, RTN4R, MPZL3, RSPH1, SLC2A2, TNR, SACK1F, PKP3, RXRG, STUM, ARC, SLC39A12, SLCO1B1, CACNG5, FOXO6, GRIN2C, CAPS2, SLC22A13, CDH9, SPTB, SPTLC3, CELSR2, NKX6-3, SLC49A3, BRINP1, BIN1, GRHL1, PPP2R2C, GJB2, CCDC69, CACNG4, EMB, CDC6, ATP12A, SLC24A4, ADCYAP1, CHAC1, TPPP, LRP2, RFTN2, TMEM272, DUSP28, MATN2, DSG4, TRIM55, CLDN1, PTH, MSS51, PLCXD3, MYO16, BEST3, HTR2A, COL9A1, FRZB, RASL11A, PRR33, TRPM1, TMEM100, CDH1, AVPR1A, MUC13, POPDC1, NEUROG2, MYOZ1, HABP2, FREM1, SYTL1, NIPAL4, TPD52L1, APCDD1, WNT4, HMX1, MAF, TSPAN12, PIN4, TMEM47, APOB, FGF2, KRT17, TPM2, MYOD1, SLC6A19, CD86, CCDC102B, GATA4, ATP6V1G3, MTCL1, GFOD1, NOBOX, TRPV4, IFI6, RPS6KA2, CLIC5, PDZK1IP1, NWD2, CAPG, MYL11, FOXD1, DEFB4A, NPY, AP1S3, CXCL12, IL12B, SCD, ALDOB, ARX, SOX30, DMBX1, R3HDML, CYB561, SORBS2, CNTN3, ASB12, LGR5, PNMT, CLDN16, GLRB, VSTM2A, ISX, TLX1, VAX1, MAB21L4, SFRP2, KRT5, PRICKLE1, OPRK1, FRS2, RGS1, RPL34, FERD3L, BDKRB2, LMX1B, DGKI, LPP, FBLN5, MASP1, RAB38, RPS21, THEM4, SIX1, PRPS2, KCNJ11, CDC26, FAS, MAB21L2, SGCZ, PIMREG, TCAP, ITGA3, PADI1, XG, TMEM271, OTOP1, SIM1, NFATC1, PAK6, WT1, KLHL40, TMEM196, LRRC30, OLIG3, REEP6, PAPPA2, ANKK1, GAL, TMEM243, PJVK, SLC6A15, ADM2, MINAR1, TLR7, FMO4, UNCX, HTRA3, AK8, PCDH10, FRY, ADGRA1, ANKRD39, RBPJ, RAB7B, ALDH1A2, LIMCH1, THBS1, DMRT2, CHAD, FGFBP2, ANO1, EEF1A2, KRT6A, MMD2, MC5R, FABP9, CNP, SLC32A1, TBX22, RNF212, TNNT2, SV2C, KCNK16, POU3F4, HAP1, OPN5, INSYN2B, FGF13, DLX6, DOCK5, POPDC2, BMP7, TBX5, DHH, TRDN, TBXAS1, MYADML2, MSX1, MYRFL, ARID3C, TTC29, PLPPR5, FYB2, B3GALT9, BRINP3, SLC28A3, XIRP1, FADS6, GPR50, COL8A2, KCNG4, CNTF, ERBB4, NEFH, RIBC1, CDH4, DLX4, GALNT6, HAPLN1, C1QTNF12, BHMT2, CLRN3, ARPP21, LRRC17, PDRG1, UACA, MYL2, NEUROD6, TSPAN10, COX6C, PKIA, MYL1, SLC26A1, PDPN, ACP3, MTNR1A, SOX8, ORM1, CTSK, SH3BGR, SSTR2, RASGEF1B, NPY1R, DGKK, PLK2, PTPRQ, MT4, NR4A3, SFN, FSHR, APCDD1L, BBS5, KCNIP1, SLC25A21, VAV3, FOXN1, C10orf71, RGN, GLTP, RANBP3L, CHAT, COX8A, LRRC2, ENDOU, THBS4, CLVS2, ITGBL1, EGF, KRT18, KCNV2, TMEM170B, MAP7, TOMM5, HSCB, MOB3C, CD164L2, VDAC1, TNC, ACSM3, MYL3, UCHL1, ANO6, GAN, ZFPM2, ARL4C, SEZ6, SMYD1, STMN2, CTHRC1, BPIFB6, CFAP107, SSX2IP, AQP4, CACNG3, PRR35, COL4A4, ZNF593, CCDC141, TMEM108, TBX21, FMC1, AGXT, DHRS7C, SLC10A4, MYOG, TMEM233, ADGRG6, MC1R, CD8B2, MEI4, ARHGEF5, SHH, VAT1L, KL, SLC31A2, ESR1, ACER1, TAFA2, EPHA1, DKK4, HYDIN, SLC6A2, LHX1, CABP4, KRT14, SOX1, ADGRF4, JPH2, MYOT, PLAC8L1, EXPH5, ST6GALNAC2, FOXN4, CALML3, GJD2, GDF10, CDCP1, CFAP100, TEX47, FOXE1, ETNPPL, TSPAN8, TMEM35B, NXNL1, CHRNA2, LAD1, PENK, FOXI1, ACACB, STK31, IHH, IL17RC, PROCA1, SYT10, HPSE2, CYP1A1, THY1, MSX2, CSDC2, SMPX, CTNNA3, KCNQ3, MAT2A, C6orf132, DIO3, NDUFB11, RPL36, HOXD12, MOG, NMNAT3, SEZ6L, RLN3, KCNK17, DGUOK, IGSF9B, SARM1, TMEM38A, NR5A1, BEND6, AK1, SLCO2A1, SLC35D3, CYGB, REEP1, ATP13A4, HMX2, DENND2D, NME8, TFAP2E, TTR, TIMM10, NIPAL1, AQP9, TMEM52B, LMOD3, GJA5, APOD, CHRNG, COL7A1, TGM3, NEFM, CDH3, FGFRL1, ATP5MG, SYT9, RUNX3, WNT3A, CACNG1, PHTF2, USP2, APOBEC2, JCHAIN, IRX2, CRYAB, BCAS1, IL1RAPL1, ADAMTS19, MYOZ2, ST3GAL1, TRPA1, CAP2, CYP11A1, COLEC10, SLC18A3, OBSL1, CST7, KCNK10, EXTL1, OTX1, CERKL, SALL3, TTC36, CLMN, NRG3, SLC27A2, STMN3, CACNA2D1, SCUBE1, SLC26A6, BCO2, RGS20, FAM124A, NPPA, HNF1B, SYT6, ANK1, S1PR4, ABCG4, CILP, COL17A1, CMYA5, RBM38, CDHR5, IRX5, GPR22, BRSK1, RAD51AP2, GPR20, GRM1, WIF1, MYZAP, SLC24A5, ADAMTS9, MLPH, RPL37, PTCH2, GPR6, LIPC, AQP10, DLL1, NRG2, RAI14, MCRIP2, DSP, BHLHE23, MED29, MFSD12, KCNK18, THSD7A, ASAP3, UTS2R, GC, SLC23A1, KHK, LZTS3, SNORC, DSG2, HOXB13, DRGX, RSPO2, PITX3, KRT24, INHA, MX1, KCNJ6, DNER, SGCA, GUCA2B, GADL1, DSC1, DDX43, ODF2L, ASIP, BICC1, IKZF1, TMEM158, C1QTNF8, ALOX5AP, ZNF385B, MAL2, FOXG1, HNF4A, AHSG, NINJ2, CYP4V2, SLC34A2, PPIL6, MIOX, GATA5, ABCA12, UNC79, PPM1H, SLC17A6, TAL2, CCDC152, EDN3, NTRK3, SLC38A11, GPNMB, CFAP65, MUSK, ACTN2, CERS3, CAMK2A, CNKSR1, CCDC122, MEOX1, CYP24A1, CYP1A2, ACAN, ANGPTL2, EPSTI1, GLRX, DUSP29, PDZRN3, GSC, CA8, ABCC8, BACE2, MT-ATP8, KLHL38, PCLAF, SOWAHB, ARHGAP8, GREM2, LAMA4, C7, TSHZ1, MYPN, BPIFB3, CASQ2, CCL19, USP13, VMO1, PLIN1, OVOL3, GMPR2, COA3, EXD1, ZBTB32, LAMA2, ATP7B, ADGRG2, HBZ, IRF6, KCNG3, MAFA, PDE8B, REPS2, CAPN8, AFAP1, NRIP2, NPSR1, GRHL2, ROPN1L, COLEC11, KCNJ4, GATM, GSTO2, TCF7, ANKRD22, DCT, KPNA7, GRIN3A, MMP11, FGF20, RAG1, FTCD, OPRL1, STRA6, ETNK2, FER1L6, GPRC5B, EPCAM, GKN2, NIPAL2, OTP, RAB42, CETP, KIF26B, ZDHHC22, NDUFA11, CHRND, FNDC5, DPP10, RBBP8NL, PCSK9, MTTP, ADGRG1, AGT, RSPO1, CNDP1, THRSP, SLC13A4, SLC16A6, TRAPPC3L, DNAJC22, S100A12, FGF4, MYH7B, ADA, NRG1, STK10, RAB25, GABRB3, C17orf58, ATP5MC3, PRDM8, FAM180B, CBLN3, PAX7, LCP2, ECM2, TGFB2, PMEL, PAQR9, DTX1, CHRNA1, TMPRSS2, CHRNA7, FSTL5, VSX1, MYLK2, CUBN, GRB7, MC4R, PLEK2, KAZALD1, TFAP2A, KCNK9, PGR, MBL2, SDR42E2, PROK2, SERPINB5, LYVE1, OTOP3, HRH2, OBSCN, OLFM4, CEMIP, TAP2, ACCSL, FGF8, PIGBOS1, TIPE3, HMGCLL1, MT3, WNT16, C12orf57, HSPB2, CENPX, DEGS2, BGN, SLC16A3, TTYH3, NHLH2, APOA5, COL8A1, ENPEP, SMTNL2, SEMA3A, SYCP1, FA2H, HBE1, VILL, AOX1, GRM8, CILP2, GRAP2, SYNPO2L, CRB1, FSCN2, NR0B1, NXPH3, GPR37, AHCY, FZD10, SOWAHA, SMIM3, S100A4, FMN2, AMHR2, DGKH, PLIN3, EVPL, HAAO, PROB1, SYT12, TNNI3K, ADSL, HACD1, WFIKKN1, NDUFAF8, TNNC2, NPAS2, ABCG1, LEAP2, COL11A1, GRIN1, IDO2, SLC17A9, ATP8B1, AJAP1, HCN1, WNT6, ZNF750, SLC16A5, BHLHA9, ROMO1, COL28A1, NIBAN1, PTK6, LHX5, TNNI1, ABLIM3, CYTIP, GAD2, IGFBP4, ACSM5, SKAP1, LDB3, CDH15, TMEM154, NMS, CCNA1, AGR2, ADPRHL1, MYOM1, PPL, LAMB3, TBX2, MXRA5, NTRK1, EMID1, FBXL22, PRSS12, NFATC2, KCNMB1, NKX3-2, NKX2-3, IL7, SNCG, SHROOM3, RELN, LIPT2, TMIE, ATP5MC1, TMEM258, KERA, ZAR1L, EDN2, SLC45A2, QRFPR, FGFBP1, SHISA2, KCTD14, PIWIL1, SATB2, FOXB1, ATF3, GPRC5A, SALL1, SLC15A5, SRL, FGL2, FEV, CLRN2, MXD3, IRX6, MYLK4, UNC5D, SLC26A9, UPK3BL1, SRRM4, CDH12, CD38, MAT1A, CFD, PKHD1, HGF, BARX1, SCN5A, SYPL2, BBOX1, NSG1, AMPD3, ASB15, MYH7, TMEM163, IP6K3, STMND1, CRISPLD2, MYBPC3, ASB2, CPLX1, MUSTN1, IGSF1, NODAL, UNC5C, MSTN, TAFA4, MCHR2, TMOD1, KCNH5, CRYGS, NOTO, ADAMTS5, FABP2, SHOX2, PTGES, POU1F1, GALR2, EYA2, KCNMA1, SPAM1, ANKEF1, IER5, KCNA4, FBXO47, TOMM6, AMPD1, SMTNL1, CKS1B, SOX10, FDPS, KCNE5, TGFBI, CDH13, SCN11A, MGAT4C, PKP2, ALPK3, CCKAR, SLC9A3, FGF3, OCA2, NR1I3, RBP1, CPN1, MYF6, MEGF10, POU3F1, OTOG, NOXO1, NDUFA1, SHROOM1, TRABD2B, NMUR2, CPB2, LAPTM4B, TRIM54, PLXNA4, S100A6, ISL1, DNAI1, LAMA1, MAB21L1, FBP1, SLC1A1, PCDH20, DPF3, NRGN, SLC4A11, VSX2, ATOH1, BFSP1, CHRNA3, CAV3, ASCL4, GOLGA7B, ATP13A5, FIBIN, ACTC1, P2RY14, ADCYAP1R1, SCN3A, MKX, DMRTA2, MOGAT2, ODAD2, BSPRY, ECH1, GRM5, TECRL, OLIG2, LMO1, ANXA8L1, SCN2A, TSPAN13, NMUR1, CADM1, RASSF10, GRID1, VIPR2, IL18BP, GLRA2, NDUFA2, ANGPTL7, BRICD5, LHX3, STK32B, RPL37A, ATP5IF1, TINAG, OGDHL, UNC13A, CLEC3A, SERPINB2, HOXA13, HHLA1, JTB, XDH, FLI1, RASL10B, CABP7, CALHM3, CCDC160, TYR, SACK1B, DMRTB1, AHRR, TACR3, OMD, CD180, SMC1B, PLS1, TRIM10, GFRAL, PAX2, PTCHD4, FMOD, PLPP4, IFITM10, MAMDC2, PRLH, NOX3, FOLH1, DDR1, RPL38, PCK1, BRINP2, SLC25A48, KIF19, PACSIN3, PNOC, OSTN, KCNQ5, KCND3, PCP4L1, RPLP1, PCYT1B, ANGPT2, YIPF7, SPINT4, SLC13A1, TRIM67, PHOX2B, KRT7, DBH, CRH, CALB1, ZBTB18, SEPTIN3, ZP2, COCH, SPIRE1, GRID2IP, COL20A1, MYBPC1, TMEM182, ITGB4, HIGD2A, LBX2, PRDM16, SLC9A2, C2CD4C, PLPPR1, KCNS3, CAPN3, HTR3A, STAC, SERF2, WNT10A, CSF2RB, SFTPA1, MMP16, SLC17A8, CA14, OTOF, THRB, LINGO2, KCNJ5, ICOS, PPP2R3B, PTGS2, HOXA1, TH, SSTR5, STC2, ZNF185, LUZP2, CHRNB4, EBF3, MCF2L2, GRID2, RTN4RL1, SYT14, LMBR1L, CRNN, IL4I1, EBF2, BSND, ERMN, RPS28, TEAD4, FRMD3, GAP43, UPK1B, PPARGC1A, IPCEF1, TMIGD1, C4A, SP5, DPYSL4, TLL1, HDAC9, ELAVL2, SLC38A3, SLC12A9, ZIC5, SLITRK6, MAP3K9, MMEL1, C1QTNF1, SHISA3, GPR148, SCTR, CFH, HAPLN4, SDSL, PROM2, BPIFB4, RHOV, UNC93A, PDE6H, LBX1, CFL2, KLHL33, PKIG, BST1, UQCR11, GJD4, BEGAIN, RTN1, GAS2L2, CLEC19A, KCNC2, GPR143, PAX9, ASB18, KCNH1, TIMP4, COLEC12, ENTREP1, HOXC13, TMEM125, NLGN4X, EHBP1L1, IMP3, MEOX2, ADGRG7, NTRK2, TEKT5, GRIK1, NPFF, GLIPR2, SLC15A1, MYO7A, RP1, HGD, IL12RB1, NPB, SPATA4, CLDN3, PPFIA2, P2RY12, RABIF, FGF23, CDK5R2, SLC22A3, S100A16, CRYAA, CNTN5, B3GNT3, NYAP2, FGFR4, SASH3, MLIP, TP63, FBXO43, MSGN1, KLHL31, PI16, DNAH5, BMP10, SACK1G, LSM10, UMODL1, DLGAP1, CDH17, CYTL1, EPS8L2, KCNT1, TMEM141, VIT, CHURC1, KCNG1, SRCIN1, GPX7, KRT23, PITX2, PTPRT, MAOB, GRIK2, FGF16, MAP3K6, NRAP, FABP1, EYA4, CYP26A1, ASZ1, SIGIRR, CYP17A1, CLSTN1, WIPF3, DCLK3, CHRM5, C1orf216, CORO2A, ADAM19, GAD1, MYMK, TASL, PROX2, PLA2G12B, KMO, OPN4, TMEM147, DGKG, ONECUT2, SLC10A2, VGLL1, HAO1, LRRTM1, COX14, ZSWIM5, LAMB4, MAP1LC3C, NDUFA6, HS3ST6, MOV10, CD109, TRPS1, SPP1, UQCRHL, PLCH1, JPH1, BOLL, RGS7, CFAP96, CTSE, LHX4, S100A1, ALPK2, KLHL30, TRIM63, HSPB8, RBP3, WEE2, TMEM167B, ADGRD1, MIF, PTPRR, RIMBP2, MECOM, DKK3, MIPOL1, ASIC2, KCNT2, PDILT, RNF122, CFTR, LGALS2, RASA4B, RHBDL3, GMIP, ATRAID, CLIC6, FAM163B, PDK4, COL10A1, TMEM114, COL22A1, LRRTM2, CCNO, MMP9, SMARCD3, BCO1, COL25A1, ELF5, CISD3, SLN, PTRHD1, SLC5A5, TLX2, RHOBTB3, TSHR, EMX1, SLC7A14, INAFM2, SOX14, TMC3, CAVIN4, ERC2, AXDND1, DCDC2, LRIT3, ADAP1, RBPJL, LIPI, IRAG2, PRDM12, LARP4B, SLC1A6, PRKCQ, MYF5, TAC3, VASH2, TWIST1, GCG, ROBO3, RASAL1, SETD3, WNT7A, NTS, ELAVL4, POPDC3, GNG11, PDE4DIP, GABRA1, TNXB, ATP5MF, TMEM244, DPYS, IRX4, PKD2L2, LEUTX, VWDE, SLC30A8, KCND2, TNS4, MYOM2, BMP8A, BDKRB1, HOXD13, NEFL, ALDH1A1, MATN4, LRP1B, PKP1, RGS11, VGLL2, AGTR1, C15orf62, TMEM45B, SLC5A12, WNT7B, RFX4, APOH, OPTC, CLDN10, CADPS2, SBK2, ADAMTSL3, LOXL2, CYP2C18, SEMA6B, ANGPTL5, TIMM10B, CLCN1, GATA3, HAS3, SYT8, LMOD2, TAFA5, ABCC3, MYBPC2, COL9A2, LRP4, FAP, KIAA0408, HOXC12, GUCY2C, S100A14, SLC12A1, SOX9, CNNM1, DOK7, ST6GALNAC1, SPIRE2, GALNT9, SRRM3, MYT1L, VAMP2, SULT1C3, TBX3, MAP3K7CL, MLC1, ASCL2, HTR1A, LHX9, BMP5, NDUFA13, STMN4, RPS29, KCNJ13, PRKAA2, SYNC, MRPL24, HPGDS, TMT1A, RNF223, CCN5, SLC22A16, CDHR1, DUOX1, SUSD5, PGM5, VCAM1, EFCAB6, PIPOX, WNT9B, USP6NL, HTR1F, SLC30A2, SPON2, GABRG2, INSYN2A, MAPK10, AMBP, PARP8, RUNX1, ST8SIA5, ZNF521, CXCL14, PPP1R3A, ZNF804A, TAGAP, ABI3BP, PLA2G5, MRAP, HMGA2, MIXL1, NRXN1, TMPRSS11D, AGMO, RNF17, CCDC175, MACC1, LIX1, VIPR1, DACT1, FHL1, ANGPT1, COL19A1, RPL29, POLR1D, GSTT1, VSIG8, KRT8, THBS2, NEB, PEX5L, INSC, DSCAML1, CDH23, LMOD1, VNN2, CORIN, MEIOB, BLACAT1, CRISP2, TMEM208, TNFSF11, PDLIM5, DYDC2, TNNT3, PCSK2, RAPSN, IL2, RIPK4, UBE2U, PDE9A, RNF43, PRDM6, GHRHR, NEXN, AMH, NGB, XCL1, GBX1, ROS1, ATP10A, SLC2A9, ARHGAP15, KCNK2, C17orf67, TFCP2L1, GPR25, MN1, EPYC, GZMA, ATP8A2, ADRA1B, HHATL, ARHGEF28, MAOA, SMIM28, COL15A1, SCEL, RHCG, TRPC6, DLX3, INSM2, CALCR, OCLN, DNAH1, DRD4, AMZ2, CD2, WNT3, GNA14, SLC6A5, TXLNB, PITX1, IL20RB, GFRA4, PRODH2, ISL2, GPM6A, NDUFAF3, TRMT9B, CEND1, RNF144B, IL20RA, ADAMTS20, CA4, TMEM72, GJB6, COX7C, KCNN1, AFF3, UPP2, WFDC2, TNNI2, GJB1, RSPO4, BLVRA, MRAP2, ENPP3, DLX1, MGP, CALCA, GLIS3, C1orf146, AQP3, FOXA2, FAM180A, CNRIP1, KY, RBM24, SCN4A, FGF7, MRPL43, ASTN2, TRNP1, MRPS12, PPIL1, SACK1A, DGKQ, GOLPH3L, KCNH7, ATP1B4, PCOLCE2, FAM169A, SAXO2, SLC26A7, CNTN2, POU4F2, CDH8, GDF9, RAPGEFL1, CMBL, TMEM45A, SCN9A, HNMT, WNT2, TCF21, OTUD7A, GPX8, MCMDC2, PAX6, LRRTM3, FAM13C, APC2, CSGALNACT1, HSFX2, LSMEM1, UNC45B, MATN3, TTN, HECTD2, DBX2, LHX8, TCEA3, CCR7, NDP, BATF3, VIP, ALK, SCIN, FAM181A, TESPA1, LOXHD1, ALDH8A1, IGSF10, HELT, GUCA1C, TACR1, SNX22, APOC3, RAB2B, TRHR, HNF1A, RPL15, BCL11B, SLC7A5, GRN, A4GNT, PPP1R14C, SUSD2, GRB14, CCR6, GCHFR, SYP, TDRD5, VWC2, UNC13C, ZNF106, LRP6, ARSH, SIM2, ST18, NLGN1, ELOVL3, VENTX, DLX2, PIK3C2G, DNASE1L2, SCNN1D, KCNMB2, FGA, KCNK15, LEFTY1, PDE10A, AQP7, GIPR, RBFOX1, PTCHD3, F13B, INKA2, MTCL3, SLC14A2, KLHL23, NDNF, TLX3, WDR72, CTAGE1, PTHLH, TLR3, TINCR, MYOM3, PTPN5, MRPS21, SLC7A13, SLC47A2, TIMM13, TAC1, CKMT2, NPY4R, IRX1, GASK1B, TOX, CFAP126, CIDEC, LRRC55, HEPACAM2, PPP1R1C, POSTN, ALX1, SFRP5, GFRA3
